Paper: PMC4447437
Source: Rummagene, which extracts columns of genes from supplementary tables. Genes are given as human symbols even where the study used another organism, and not in the table's order.

Column: pone.0127828.s011.xlsx-Sheet3-S3_Table_Candidate_genes_underlying_genetic_susceptibility_to_multiple_myeloma_in_humans
Caption: generated a candidate gene list of 177 genes possibly influencing MM risk in humans (**S3 Table**)  Candidate genes underlying genetic susceptibility to multiple myeloma in humans.(XLSX)  Click here for additional data file
Genes (112): ABCG1 ACY3 ADCY3 ADGB AGBL1 ARHGAP26 ARK2C ASPH B3GALT4 B3GNT5 BMP4 C16orf95 CABLES1 CACNB2 CACNB4 CARD14 CCDC13 CCDC146 CCDC174 CCM2 CCNG2 CCSER1 CD22 CDC26 CDH11 CENPO CERS3 CFAP52 CLDND1 CMTM8 CNTN5 CPOX CRACDL CSMD1 CSRP1 CTNNA2 DBF4 DENND5A DNAH14 EDARADD ENTREP2 EYA2 FRMD6 FSBP FSTL4 GLI3 GMDS GNAS GPR37L1 GSN HAUS6 HHATL HIGD1A HMCN1 IGF2BP1 INCENP ITGB8 KCNAB1 KCNIP1 KLHL31 LARGE1 LGR5 LPIN1 MACROD2 MAG MAML2 MCF2L2 MRPL54 MUC7 MYO16 NELL1 NOL8 PCBP3 PLAC8 PRPF4 PTH2R PTPRB RAD54B RAPGEF5 RARB RASGEF1B RAX2 RBFOX3 RNF125 RPS18 SAMSN1 SCUBE2 SEC23A SEC23IP SH3YL1 SHROOM3 SLC1A2 SLC4A7 SMYD3 SPAG16 SSBP3 STEAP1B STK32B TENM3 TJP3 TMCC1 TMEM71 TSPAN15 UBASH3A UNC5D UPP2 VPS52 VSTM4 WDR46 WIPI1 ZNF816-ZNF321P ZNF827

Column: pone.0127828.s011.xlsx-Sheet3-Unnamed_1
Genes (111): ABCG1 ACY3 ADCY3 ADGB ARHGAP26 ARK2C ASPH B3GALT4 B3GNT5 BMP4 C16orf95 CABLES1 CACNB2 CACNB4 CARD14 CCDC13 CCDC146 CCDC174 CCM2 CCNG2 CCSER1 CD22 CDC26 CDH11 CENPO CERS3 CFAP52 CLDND1 CMTM8 CNTN5 CPOX CRACDL CSMD1 CSRP1 CTNNA2 DBF4 DENND5A DNAH14 EDARADD ENTREP2 EYA2 FRMD6 FSBP FSTL4 GLI3 GMDS GNAS GPR37L1 GSN HAUS6 HHATL HIGD1A HMCN1 IGF2BP1 INCENP ITGB8 KCNAB1 KCNIP1 KLHL31 LARGE1 LGR5 LPIN1 MACROD2 MAG MAML2 MCF2L2 MRPL54 MUC7 MYO16 NELL1 NOL8 PCBP3 PLAC8 PRPF4 PTH2R PTPRB RAD54B RAPGEF5 RARB RASGEF1B RAX2 RBFOX3 RNF125 RPS18 SAMSN1 SCUBE2 SEC23A SEC23IP SH3YL1 SHROOM3 SLC1A2 SLC4A7 SMYD3 SPAG16 SSBP3 STEAP1B STK32B TENM3 TJP3 TMCC1 TMEM71 TSPAN15 UBASH3A UNC5D UPP2 VPS52 VSTM4 WDR46 WIPI1 ZNF816-ZNF321P ZNF827
